Paper: PMC6601400
Gene lists read by software from the paper's tables and supplementary files (Rummagene). Names were converted to human gene symbols, whatever the organism studied; row order is not kept.

Column: etm-18-02-1069.nxml--Unnamed_1
Caption: proteins demonstrated statistically significant alterations, including many upregulated proteins belonging to the acute-phase response (**Table II**)  Plasma proteins showing significantly up- (>1.2) or down- (<0.83) regulated T2/T1 and T3/T1 ratio at the end of cooling or rewarmingGene nameSAA1CRPLBPLRG1SERPINA3APOC3APCSSERPINF2SERPINA1ORM1FGAHBBHBA1GSNALB
Genes (15): APOC3, CRP, GSN, APCS, HBB, SERPINA3, LBP, SERPINA1, SERPINF2, FGA, SAA1, HBA1, LRG1, ALB, ORM1
